Source: Rummagene, which extracts columns of genes from supplementary tables. Genes are given as human symbols even where the study used another organism, and not in the table's order.

Genes (1824): A1BG A2M AAAS AARS1 AARS2 AASS ABCB10 ABCB7 ABCD3 ABCF1 ABCF2 ABHD10 ABHD14B ACAA1 ACAA2 ACAD9 ACADM ACADS ACADSB ACAP2 ACAT1 ACAT2 ACBD3 ACIN1 ACLY ACO2 ACOT1 ACOT2 ACOT7 ACP1 ACSL4 ACTA1 ACTA2 ACTB ACTBL2 ACTN1 ACTN2 ACTN3 ACTN4 ACTR1A ACTR2 ACTR3 ADAR ADH5 ADNP ADPGK ADRM1 ADSL AFDN AFG3L2 AGK AGL AGPAT1 AGPS AHCTF1 AHCY AHCYL2 AHSA1 AIFM1 AIMP1 AIP AK1 AK2 AK4 AK6 AKAP1 AKAP12 AKR1B1 ALB ALDH16A1 ALDH18A1 ALDH1B1 ALDH2 ALDH3A2 ALDH5A1 ALDH7A1 ALDH9A1 ALDOA ALKBH5 ALYREF AMMECR1 ANGEL2 ANKFY1 ANKS1A ANP32A ANP32B ANP32E ANXA11 ANXA2 ANXA4 ANXA5 ANXA6 ANXA7 AP1B1 AP2A2 AP2B1 AP3D1 APEH APEX1 API5 APMAP APOBEC3C APOOL APRT ARF3 ARF4 ARL1 ARL6IP1 ARL6IP5 ARMCX3 ARPC1A ARPC4-TTLL3 ARPC5 ARPC5L ART3 ASNS ATAD1 ATAD3A ATAD3B ATG7 ATIC ATL3 ATP1A1 ATP1A3 ATP1B3 ATP2A2 ATP2B1 ATP4A ATP5F1A ATP5F1B ATP5F1C ATP5F1D ATP5IF1 ATP5ME ATP5MF ATP5MG ATP5PB ATP5PD ATP5PF ATP5PO ATP6V1A ATP6V1B2 ATXN10 ATXN2L BAG6 BANF1 BASP1 BAZ1A BAZ1B BCAP31 BCAS2 BCAT1 BCCIP BCKDHA BCKDHB BCLAF1 BCS1L BICDL1 BKGD BLMH BMS1 BOLA2 BPNT1 BPNT2 BPTF BRD2 BRD3 BRD4 BRI3BP BRIX1 BSG BTF3 BUB3 BYSL BZW1 C17orf75 C1QBP C5 CA2 CACTIN CACYBP CAD CALM3 CALR CALU CAND1 CAND2 CANX CAP1 CAPRIN1 CAPZA1 CAPZA2 CAPZB CASC3 CAT CBR1 CBS CBX1 CBX3 CBX5 CCAR2 CCDC124 CCDC47 CCDC51 CCDC86 CCNK CCT2 CCT3 CCT4 CCT5 CCT6A CCT7 CCT8 CD59 CD9 CDC123 CDC37 CDC42 CDC50B CDC5L CDC73 CDCA8 CDH2 CDK1 CDK11B CDK2 CDK2AP1 CDKN2A CEBPZ CELF1 CENPV CFL1 CFL2 CHAF1B CHCHD3 CHCHD5 CHCHD6 CHD4 CHTOP CIRBP CISD1 CISD2 CKAP4 CKAP5 CKB CKMT1B CLIC1 CLK3 CLPB CLPP CLPX CLTC CMAS CMPK1 CNBP CNPY2 COA3 COA6 COLEC11 COMT COPA COPB1 COPB2 COPG1 COPG2 COPS2 COPS3 COPS4 COPS5 COPS6 COPS7A COPS7B COPZ1 COQ8A COQ9 CORO1B CORO1C COTL1 COX15 COX17 COX4I1 COX5A COX5B COX6B1 COX6C COX7A2 COX7C COXFA4 CPNE1 CPNE3 CPS1 CPSF2 CPSF6 CPSF7 CPT2 CPVL CS CSE1L CSNK2A1 CSNK2A2 CSNK2B CSTB CSTF2 CTCF CTNNA1 CTNNB1 CTNND1 CTPS1 CTSD CUL3 CUL4B CUTA CYB5B CYB5R1 CYB5R3 CYBA CYC1 CYCS CYFIP1 CYFIP2 CYP51A1 DAP3 DARS1 DARS2 DAZAP1 DBN1 DCAF13 DCTN2 DCTPP1 DDB1 DDN DDOST DDRGK1 DDT DDX1 DDX10 DDX17 DDX18 DDX21 DDX23 DDX24 DDX27 DDX39A DDX3X DDX42 DDX46 DDX47 DDX5 DDX50 DDX54 DDX6 DECR1 DEK DES DFFA DHCR7 DHFR DHRS7 DHTKD1 DHX15 DHX29 DHX30 DHX36 DHX40 DHX9 DIS3 DKC1 DLAT DLD DLST DNAAF5 DNAH9 DNAJA1 DNAJA2 DNAJC10 DNAJC17 DNAJC7 DNAJC8 DNAJC9 DNM1L DNM2 DNTTIP2 DOLPP1 DPM1 DPM3 DPY30 DPYSL5 DR1 DRAP1 DRG1 DSTN DTD1 DTNB DUT DYNC1H1 DYNC1I2 DYNC1LI1 DYNC1LI2 DYNLL1 DYNLT1 EBNA1BP2 ECH1 ECHDC1 ECHS1 ECI1 ECI2 ECPAS EEF1A1 EEF1A2 EEF1B2 EEF1D EEF1G EEF2 EFTUD2 EIF1AX EIF2A EIF2AK2 EIF2B3 EIF2D EIF2S1 EIF2S2 EIF2S3 EIF3A EIF3B EIF3C EIF3D EIF3E EIF3F EIF3G EIF3H EIF3I EIF3K EIF3L EIF4A1 EIF4A2 EIF4A3 EIF4B EIF4E2 EIF4G1 EIF4G2 EIF4G3 EIF4H EIF5 EIF5A EIF5B EIF6 ELAC2 ELAVL1 ELOC EMC1 EMC2 EMD EMG1 EML4 ENAH ENO1 ENO2 ENSA ENY2 EPB41L3 EPHX1 EPPK1 EPRS1 ERBIN ERH ERLIN1 ERLIN2 ERP44 ESD ESF1 ESYT1 ETF1 ETFA ETFB ETFDH EWSR1 EXD2 EXOC7 EXOG EXOSC1 EXOSC4 EXOSC5 EXOSC6 EXOSC9 EYA3 EZR F8A3 FABP5 FAF2 FAM162A FAM227A FAM50A FANCI FARSA FARSB FASN FASTKD4 FAU FBL FDPS FECH FEN1 FERMT2 FH FHL1 FIG4 FIS1 FKBP1A FKBP1C FKBP3 FKBP4 FKBP8 FLAD1 FLNA FLNB FMC1-LUC7L2 FMR1 FSCN1 FTSJ3 FUBP1 FUBP3 FUS FXR1 FXR2 G3BP1 G3BP2 GADD45GIP1 GANAB GAPDH GAR1 GART GATAD2B GBA1 GCFC2 GCN1 GDI1 GDI2 GEMIN4 GEMIN5 GET3 GFM1 GFPT1 GFPT2 GGH GID8 GIGYF2 GINS1 GLA GLB1 GLE1 GLG1 GLO1 GLOD4 GLS GLUD1 GLYR1 GMPPA GMPR2 GMPS GNAI3 GNAS GNB1 GNB2 GNL3 GNS GOLIM4 GORASP2 GOT1 GOT2 GPI GPRIN1 GPS1 GPX1 GPX4 GRHPR GRN GRPEL1 GRSF1 GRWD1 GSPT1 GSR GSTM3 GSTO1 GSTP1 GTF2I GTF3C1 GTF3C4 GTPBP4 H1-0 H1-10 H1-2 H1-4 H1-6 H2AC25 H2AJ H2AX H2AZ2 H2BC11 H3-3B H3-7 H3C12 H3C13 H4C16 HACD3 HACL1 HACL2 HADH HADHA HADHB HARS1 HAT1 HAX1 HBS1L HCCS HCFC1 HDAC1 HDAC2 HDDC2 HDGF HDGFL2 HDHD5 HDLBP HEATR1 HEATR3 HEXB HINT1 HINT2 HK1 HLA-B HLA-C HLTF HMBS HMGA1 HMGA2 HMGB1 HMGB2 HMGB3 HMGN1 HMGN2 HMGN3 HMGN5 HMGXB4 HMOX1 HMOX2 HNRNPA0 HNRNPA1 HNRNPA2B1 HNRNPA3 HNRNPAB HNRNPC HNRNPD HNRNPDL HNRNPF HNRNPH1 HNRNPH2 HNRNPH3 HNRNPK HNRNPL HNRNPLL HNRNPM HNRNPR HNRNPU HNRNPUL1 HOOK1 HP1BP3 HPRT1 HSD17B10 HSD17B12 HSD17B4 HSDL1 HSDL2 HSP90AA1 HSP90AB1 HSP90B1 HSPA1A HSPA1B HSPA4 HSPA4L HSPA5 HSPA6 HSPA8 HSPA9 HSPD1 HSPE1 HSPE1-MOB4 HSPH1 HTATSF1 HUWE1 HYOU1 IARS1 IARS2 IBA57 IBTK IDE IDH1 IDH2 IDH3A IDH3B IDH3G IGBP1 IGF2BP1 IGF2BP2 IGF2BP3 IK ILF3 ILKAP IMMT IMP3 IMPA1 IMPDH2 INTS3 IPO4 IPO5 IPO7 IPO9 IQGAP1 IRS4 ISOC1 ISOC2 ITGB1 IWS1 JPT1 JUP KARS1 KCMF1 KCNIP4 KDM1A KEAP1 KGD4 KHDRBS1 KHSRP KIAA1614 KIF20A KIF22 KIF2A KIF5B KLC1 KMT2A KPNA2 KPNA3 KPNA4 KPNA6 KPNB1 KRI1 KRIT1 KRR1 KRT18 KRT8 KRT84 KTN1 L2HGDH LAMP1 LAMTOR1 LANCL1 LAP3 LARP1 LARP4 LARS1 LARS2 LAS1L LBR LDHA LDHAL6A LDHAL6B LDHB LEO1 LETM1 LIG1 LIMK2 LIN28B LIN7C LLPH LMAN1 LMNA LMNB1 LMNB2 LOC102724023 LOC102724159 LONP1 LPCAT1 LRPPRC LRRC47 LRRC59 LRWD1 LSM3 LSM4 LSM7 LSM8 LTA4H LUC7L2 LUC7L3 LYAR LYPLA1 MACROH2A1 MACROH2A2 MAGED2 MAGOH MAGT1 MAK16 MAP2K2 MAP4 MAPK3 MAPRE1 MARCKS MARCKSL1 MAT2A MATR3 MAX MAZ MBD3 MBOAT7 MCAT MCCC2 MCM2 MCM3 MCM4 MCM5 MCM6 MCM7 MCMDC2 MCTS1 MDC1 MDH1 MDH2 ME2 MED16 METAP1 METAP2 METTL1 MFAP1 MGME1 MIA3 MICOS13 MICU1 MIF MIMS2 MIPEP MIX23 MKI67 MMS19 MOGS MOV10 MPC1 MPC2 MPG MPHOSPH10 MPST MRI1 MRM3 MRPL1 MRPL10 MRPL11 MRPL12 MRPL13 MRPL15 MRPL16 MRPL17 MRPL18 MRPL21 MRPL24 MRPL28 MRPL3 MRPL33 MRPL34 MRPL37 MRPL39 MRPL4 MRPL40 MRPL41 MRPL44 MRPL46 MRPL48 MRPL50 MRPL53 MRPL9 MRPS12 MRPS16 MRPS18B MRPS18C MRPS2 MRPS21 MRPS22 MRPS24 MRPS25 MRPS26 MRPS27 MRPS30 MRPS31 MRPS35 MRPS5 MRTO4 MSH2 MSH6 MSN MT-ATP6 MT-ATP8 MT-CO2 MTA1 MTA2 MTAP MTCH1 MTCH2 MTDH MTERF4 MTHFD1 MTHFD1L MTHFD2 MTPN MTREX MTX1 MTX2 MXRA7 MYBBP1A MYCBP MYDGF MYH10 MYH9 MYL6 MYL6B NAA10 NAA15 NAA25 NAA40 NAA50 NACA NANS NAP1L1 NAP1L4 NAPA NARS1 NASP NAT10 NBN NCAPD2 NCAPG NCAPH NCBP1 NCBP2 NCBP3 NCOA5 NDEL1 NDRG1 NDUFA10 NDUFA13 NDUFA2 NDUFA5 NDUFA6 NDUFA7 NDUFA8 NDUFA9 NDUFAB1 NDUFAF2 NDUFAF3 NDUFAF4 NDUFB10 NDUFB9 NDUFS1 NDUFS2 NDUFS3 NDUFS5 NDUFS7 NDUFS8 NDUFV1 NDUFV2 NEDD8 NENF NFXL1 NFYB NIFK NIN NIP7 NIPSNAP1 NIPSNAP2 NKRF NME1-NME2 NME4 NMNAT1 NMT1 NNT NOC2L NOC3L NOC4L NOL10 NOL11 NOL6 NOL7 NOLC1 NOMO1 NOMO2 NONO NOP10 NOP2 NOP56 NOP58 NPEPPS NPM1 NPM3 NRAS NRF1 NSA2 NSDHL NSF NSFL1C NSUN2 NSUN5 NT5C NT5DC2 NTPCR NUCB2 NUCKS1 NUCLEOLIN NUDCD2 NUDT16L1 NUDT21 NUDT5 NUMA1 NUP133 NUP155 NUP160 NUP205 NUP210 NUP35 NUP37 NUP50 NUP85 NUP93 NUP98 NUTF2 NVL OAS2 OAT OCIAD1 OGA OGDH OGFOD1 OGFR OLA1 OPA1 ORC2 ORC3 OSTC OTUB1 OXCT1 P3H1 P4HA1 P4HB PA2G4 PABPC1 PABPC4 PABPN1 PAF1 PAFAH1B2 PAICS PAK1IP1 PARK7 PARN PARP1 PATJ PAWR PCBP1 PCBP2 PCBP3 PCK2 PCMT1 PCNA PCNP PCYOX1 PDAP1 PDCD11 PDCD5 PDCD6 PDCD6IP PDHA1 PDHB PDHX PDIA3 PDIA4 PDIA6 PDLIM1 PDS5A PDS5B PDXK PDXP PEBP1 PEF1 PELP1 PES1 PEX11B PFAS PFDN2 PFDN4 PFDN6 PFN1 PGAM5 PGD PGK1 PGM1 PGRMC1 PGRMC2 PHB1 PHB2 PHF3 PHF5A PHF6 PHGDH PI4KA PIGS PIN1 PINX1 PITPNB PITRM1 PKM PLCB3 PLEC PLIN3 PLK2 PLOD1 PLOD3 PLPBP PLRG1 PLS3 PMPCA PMPCB PMVK PNN PNP PNPT1 POFUT1 POGLUT3 POLD2 POLDIP3 POLE3 POLR1A POLR1C POLR2A POP1 POR POTEJ PPA1 PPA2 PPHLN1 PPIA PPIB PPIG PPIL1 PPM1G PPP1CA PPP1CB PPP1CC PPP1R7 PPP2CB PPP2R1A PPP2R1B PPP2R2D PPP4R4 PPT1 PPWD1 PQBP1 PRCP PRDX1 PRDX2 PRDX3 PRDX4 PRDX5 PRDX6 PREB PREP PRKAR2A PRKCSH PRKDC PRKRA PRMT1 PRMT5 PRP4K PRPF19 PRPF31 PRPF38A PRPF38B PRPF4 PRPF40A PRPF6 PRPF8 PRPS1 PRR3 PRRC2C PRSS1 PRXL2A PSAP PSAT1 PSIP1 PSMA1 PSMA2 PSMA3 PSMA4 PSMA6 PSMA7 PSMA8 PSMB1 PSMB2 PSMB3 PSMB4 PSMB5 PSMB6 PSMC1 PSMC2 PSMC3 PSMC4 PSMC5 PSMC6 PSMD1 PSMD10 PSMD11 PSMD13 PSMD14 PSMD2 PSMD3 PSMD4 PSMD6 PSMD7 PSMD8 PSMD9 PSME1 PSME2 PSME3 PSPC1 PTBP1 PTBP2 PTBP3 PTCD1 PTCD2 PTCD3 PTER PTGES2 PTGES3 PTMA PTPMT1 PTRH2 PUF60 PUM3 PYCR1 PYCR2 PYGL PYM1 QKI QRSL1 QSOX2 RAB10 RAB11A RAB13 RAB14 RAB15 RAB1A RAB1B RAB21 RAB2A RAB35 RAB3GAP2 RAB4A RAB5A RAB5B RAB5C RAB7A RAB8A RAB8B RAB9A RABL6 RACK1 RAD21 RAD23B RAD50 RAE1 RALA RALY RALYL RAN RANBP1 RANBP2 RANGAP1 RAP1B RAP1GDS1 RAP2C RARS1 RAVER1 RBBP4 RBBP7 RBM12B RBM14 RBM14-RBM4 RBM15 RBM17 RBM22 RBM25 RBM26 RBM27 RBM28 RBM3 RBM39 RBM4 RBM8A RBMX RCC1 RCC2 RCN1 RCN2 RDH11 RDH14 RECQL REEP6 REXO4 RFC2 RFC3 RFC4 RGPD2 RHEB RHOA RHOT2 RIDA RING1 RIOX2 RNASEH2C RNF123 RNF2 RNH1 RNMT RNPEP RNPS1 RO60 RPA1 RPA2 RPA3 RPE RPF2 RPL10 RPL10A RPL11 RPL12 RPL13 RPL13A RPL14 RPL15 RPL17-C18orf32 RPL18 RPL18A RPL21 RPL22 RPL23 RPL23A RPL24 RPL26 RPL27 RPL27A RPL28 RPL29 RPL3 RPL30 RPL31 RPL32 RPL34 RPL35 RPL35A RPL36 RPL37A RPL38 RPL39 RPL4 RPL5 RPL6 RPL7 RPL7A RPL7L1 RPL8 RPLP0 RPLP1 RPLP2 RPN1 RPN2 RPRD1A RPRD1B RPS10 RPS11 RPS12 RPS13 RPS14 RPS15 RPS15A RPS16 RPS17 RPS18 RPS19 RPS2 RPS20 RPS21 RPS23 RPS24 RPS25 RPS26 RPS28 RPS29 RPS3 RPS3A RPS4X RPS5 RPS6 RPS7 RPS8 RPS9 RPSA RRM1 RRP1 RRP12 RRP1B RRP9 RRS1 RSBN1L RSF1 RSL1D1 RTCA RTCB RTN3 RTN4 RTRAF RUVBL1 RUVBL2 S100A10 S100A11 SACM1L SAE1 SAFB SAFB2 SAP18 SAR1A SAR1B SARNP SART1 SCAF8 SCAMP3 SCARB2 SCCPDH SCFD1 SCML2 SCP2 SDHA SDHB SDHC SDR39U1 SEC11A SEC13 SEC16A SEC22B SEC23A SEC23B SEC23IP SEC24B SEC24C SEC31A SEC61A1 SEC61A2 SEC61B SEC63 SEH1L SEL1L SELENOH SEPTIN7 SERBP1 SERPINH1 SET SF1 SF3A1 SF3A2 SF3A3 SF3B1 SF3B2 SF3B3 SF3B5 SF3B6 SFPQ SFXN1 SFXN3 SGTA SH3BGRL SHMT1 SHMT2 SIGMAR1 SIX4 SKIC8 SLC12A2 SLC16A1 SLC1A5 SLC25A1 SLC25A10 SLC25A11 SLC25A12 SLC25A13 SLC25A15 SLC25A24 SLC25A3 SLC25A4 SLC25A5 SLC25A6 SLC29A1 SLC2A8 SLC2A9 SLC35A4 SLC38A1 SLC3A2 SLC7A1 SLC7A5 SLIRP SLTM SMARCA5 SMARCB1 SMARCC1 SMARCC2 SMC1A SMC2 SMC3 SMC4 SMU1 SNAPIN SND1 SNRNP200 SNRNP40 SNRNP70 SNRPA SNRPA1 SNRPB2 SNRPC SNRPD1 SNRPD2 SNRPD3 SNRPE SNRPF SNRPG SNRPN SNU13 SNW1 SOD1 SOD2 SON SPCS2 SPTAN1 SPTBN1 SRBD1 SRI SRM SRP14 SRP54 SRP72 SRP9 SRPK1 SRPRB SRRM1 SRRM2 SRRT SRSF1 SRSF11 SRSF2 SRSF3 SRSF4 SRSF5 SRSF6 SRSF7 SRSF9 SSB SSBP1 SSR1 SSR3 SSR4 SSRP1 ST13 STAG1 STAG2 STAU1 STIP1 STMN1 STMN2 STOML2 STON2 STRAP STRBP STUB1 STX12 STX18 STX4 STXBP3 SUB1 SUCLA2 SUCLG1 SUCLG2 SUMF2 SUMO1 SUMO3 SUN2 SUPT16H SUPV3L1 SURF4 SYAP1 SYMPK SYNCRIP TAF15 TAGLN2 TALDO1 TAMM41 TARDBP TARS1 TARS2 TBC1D4 TBC1D8 TBCA TBCB TBCE TBL2 TBL3 TCAF1 TCERG1 TCOF1 TCP1 TDRKH TECR TERF2IP TEX10 TFAM TFCP2 TFG TFIP11 TFRC THEM6 THOC2 THRAP3 THYN1 TIA1 TIAL1 TIGAR TIMCC TIMM10 TIMM23 TIMM44 TIMM50 TIMM8A TIMM9 TIPRL TKFC TKT TLN1 TM9SF2 TMED10 TMED4 TMED5 TMED9 TMEM109 TMEM126A TMEM205 TMEM33 TMEM41A TMPO TMSB10 TMX1 TNNI1 TNPO2 TNPO3 TOM1 TOMM22 TOMM34 TOMM40 TOMM5 TOMM6 TOMM7 TOMM70 TOP1 TOP2A TOP2B TOR1A TOR1AIP1 TP53 TPD52 TPD52L2 TPI1 TPM3 TPP1 TPR TPT1 TRA2A TRA2B TRAP1 TRIM28 TRIM4 TRIR TRMT10C TRMT112 TRMT1L TRMT6 TSFM TSLIG3A TSLIG3B TSN TSNAX TSPO TTLL12 TUBA1B TUBA3E TUBA4B TUBA8 TUBB TUBB4A TUBB4B TUBB6 TUBG1 TUBGCP2 TUFM TXLNA TXN TXNDC17 TXNDC5 TXNRD1 U2AF1 U2AF2 U2SURP UAP1 UBA1 UBA2 UBC UBE2D2 UBE2N UBE2O UBLCP1 UBQLN4 UBTF UCHL1 UCHL3 UFD1 UFL1 UGGT1 UHRF1 UNC13C UQCR11 UQCRB UQCRC1 UQCRC2 UQCRFS1 UQCRH UQCRQ USO1 USP39 USP5 USP7 UTP11 UTP14C UTP15 UTP18 UTP4 VAMP7 VAPB VARS1 VARS2 VAT1 VBP1 VCL VCP VDAC1 VDAC2 VDAC3 VIM VIRMA VN1R5 VPS29 VPS35 VPS54 VRK1 WARS1 WARS2 WBP11 WDFY3 WDR11 WDR12 WDR18 WDR3 WDR36 WDR46 WDR5 WDR6 WDR74 WDR75 WDR77 WTAP XPNPEP1 XPNPEP3 XPO1 XPO5 XPO7 XRCC1 XRCC5 XRCC6 XRN2 YARS1 YARS2 YBX1 YBX3 YTHDC2 YWHAB YWHAE YWHAG YWHAH YWHAQ YWHAZ ZBED11 ZC3H11A ZC3H13 ZC3H14 ZC3H18 ZC3H4 ZC3HAV1 ZFR ZMPSTE24 ZMYND8 ZNF207 ZNF274 ZNF280C ZNF3 ZNF326 ZNF512 ZNF638 ZNF787 ZNF90 ZRANB2
Column: oncotarget-10-5632-s003.xlsx-293T_cells-R2-Unnamed_8

Genes (1853): AAAS AARS1 AARS2 AATF ABCB10 ABCB7 ABCD3 ABCF1 ABCF2 ABHD10 ABHD14B ABRACL ACAA2 ACADM ACADS ACADSB ACADVL ACAT1 ACAT2 ACBD3 ACIN1 ACLY ACO2 ACOT1 ACOT7 ACP1 ACSL3 ACSL4 ACTA2 ACTB ACTBL2 ACTN1 ACTN3 ACTN4 ACTR1A ACTR3 ADAR ADD1 ADNP ADRM1 ADSL AFDN AGFG1 AGK AGPAT1 AGRN AHCTF1 AHCY AHNAK AHSA1 AIFM1 AIMP1 AIP AK1 AK2 AK4 AKAP1 AKAP12 AKAP17A AKR1B1 ALB ALDH18A1 ALDH1B1 ALDH1L1 ALDH1L2 ALDH2 ALDH5A1 ALDH7A1 ALDOA ALDOC ALG12 ALKBH5 ALYREF ANP32A ANP32B ANP32E ANXA11 ANXA2 ANXA4 ANXA5 ANXA6 AP1G1 AP2B1 AP2M1 AP3D1 AP3M2 APEX1 API5 APMAP APOBEC3C APRT ARCN1 ARF3 ARF4 ARFGAP3 ARHGDIA ARID1A ARIH1 ARL6IP1 ARL6IP5 ARL8A ARMCX3 ARPC1A ARPC2 ARPC5 ART3 ASH2L ASNS ASPM ASPSCR1 ASS1 ATAD3A ATAD3B ATAD3C ATF3 ATG9A ATIC ATL2 ATL3 ATP1A1 ATP1A3 ATP1B3 ATP2A2 ATP2B1 ATP2B4 ATP4A ATP5F1A ATP5F1B ATP5F1C ATP5IF1 ATP5ME ATP5MF ATP5MG ATP5PB ATP5PD ATP5PF ATP5PO ATP6V0D1 ATP6V1A ATP6V1E1 ATXN10 ATXN2L AURKB B2M BAG2 BANF1 BASP1 BAZ1A BAZ1B BCAP31 BCAS2 BCDIN3D BCKDHB BCLAF1 BCS1L BLMH BLVRA BOP1 BPNT1 BRD2 BRD4 BRIX1 BSG BTF3 BUB3 BUD31 BYSL BZW2 C12orf43 C1QBP C1orf35 CA2 CACTIN CACYBP CAD CALM3 CALR CALU CAND1 CANX CAP1 CAPRIN1 CAPZA1 CAPZA2 CAPZB CARS1 CASC3 CAVIN3 CBR1 CBR3 CBS CBX1 CBX3 CBX4 CBX5 CCAR2 CCDC124 CCDC47 CCDC51 CCDC86 CCT2 CCT3 CCT4 CCT5 CCT6A CCT7 CCT8 CD59 CD81 CD9 CDC37 CDC40 CDC42 CDC5L CDC73 CDH2 CDIPT CDK1 CDK2AP1 CDK5RAP3 CDKN2A CDS2 CDV3 CEBPZ CELF1 CENPV CFAP20 CFAP99 CFL1 CGGBP1 CHAF1B CHAMP1 CHCHD3 CHCHD6 CHD2 CHD4 CHDH CHERP CHMP4B CHTOP CIRBP CISD1 CISD2 CKAP4 CKAP5 CKB CKMT1B CLASP1 CLGN CLIC1 CLIC4 CLINT1 CLK3 CLTC CMAS CMPK1 CNBP CNNM3 CNP CNPY2 COA6 COBLL1 COMMD3-BMI1 COMT COPA COPB1 COPB2 COPG1 COPS2 COPS4 COPS7A COPS7B COPZ1 CORO1C COX17 COX5A COX5B COX6B1 COX6C COX7A2 COXFA4 CPNE1 CPNE3 CPOX CPS1 CPSF2 CPSF3 CPSF6 CPSF7 CPT2 CPVL CRABP2 CS CSE1L CSNK2A1 CSNK2A2 CSTF1 CSTF3 CTBP1 CTH CTIF CTNNA1 CTPS1 CTSD CUL3 CUTA CYB5A CYB5R1 CYB5R3 CYC1 CYCS DAP3 DARS1 DARS2 DAZAP1 DBN1 DCAF13 DCTN1 DCTN2 DCTPP1 DDB1 DDOST DDRGK1 DDT DDX1 DDX17 DDX18 DDX21 DDX23 DDX24 DDX27 DDX39A DDX3X DDX41 DDX42 DDX46 DDX47 DDX5 DDX50 DDX54 DDX56 DDX6 DEK DENR DES DFFA DHCR7 DHFR DHRS4 DHRS7 DHRS7B DHTKD1 DHX15 DHX29 DHX30 DHX9 DIABLO DIAPH1 DIS3 DKC1 DLAT DLD DLK1 DLST DNAJA1 DNAJC10 DNAJC11 DNAJC17 DNAJC25 DNAJC7 DNAJC8 DNAJC9 DNASE2B DNMT1 DNTTIP2 DPF2 DPM1 DPY30 DPYSL5 DRAP1 DRG1 DSG2 DSTN DTD1 DYNC1H1 DYNC1I2 DYNC1LI1 DYNC1LI2 DYNLL1 DYNLRB1 DYNLT1 EBNA1BP2 ECH1 ECHS1 ECI1 ECPAS EDC4 EEA1 EED EEF1A1 EEF1A2 EEF1B2 EEF1D EEF1G EEF2 EFHD2 EFTUD2 EHMT1 EIF1 EIF1AX EIF1AY EIF2A EIF2AK2 EIF2D EIF2S1 EIF2S2 EIF2S3 EIF3A EIF3B EIF3C EIF3D EIF3F EIF3H EIF3I EIF3K EIF4A1 EIF4A2 EIF4A3 EIF4B EIF4E EIF4G1 EIF4H EIF5 EIF5A EIF5B EIF6 ELAVL1 ELOA ELOC EMC1 EMC2 EMD EMG1 ENO1 ENO2 ENO3 ENY2 EPB41 EPB41L2 EPB41L3 EPHX1 EPPK1 EPRS1 ERH ERLIN1 ERLIN2 ERP29 ERP44 ESCO2 ESD ESF1 ESYT1 ETF1 ETFA ETFB EVX1 EWSR1 EXD2 EXOC1 EXOSC1 EXOSC10 EXOSC2 EXOSC5 EXOSC8 EXOSC9 EZR F11R FAF2 FAM120A FANCD2 FARSA FARSB FASN FAU FBL FBLN7 FDPS FECH FEN1 FERMT2 FH FHL1 FIP1L1 FIS1 FKBP1A FKBP3 FKBP4 FKBP8 FLNA FLNB FLOT1 FLOT2 FLYWCH2 FMC1-LUC7L2 FMR1 FNBP4 FNTA FSCN1 FTO FTSJ3 FUBP1 FUBP3 FUS FXR1 FXR2 G3BP1 G3BP2 G6PD GANAB GAPDH GAR1 GART GATAD2A GATAD2B GCN1 GDAP1 GDI1 GDI2 GET3 GFM1 GFPT1 GFPT2 GINS3 GLA GLI1 GLO1 GLOD4 GLRX3 GLT8D1 GLUD1 GMDS GMEB2 GMPPA GMPR2 GMPS GNA12 GNAI1 GNAI2 GNAI3 GNAS GNB1 GNB2 GNB4 GNL3 GNL3L GNPDA1 GNPNAT1 GNS GOLGA2 GOLGB1 GOT1 GOT2 GPATCH4 GPD1L GPD2 GPI GPRIN1 GPX4 GRHPR GRPEL1 GRSF1 GSK3A GSPT1 GSR GSTM2 GSTO1 GSTP1 GSTZ1 GTF2I GTF3C1 GTPBP1 GTPBP4 H1-0 H1-10 H1-2 H1-4 H1-6 H2AC25 H2AJ H2AX H2AZ2 H2BC11 H3-3B H3-7 H3C12 H3C13 H4C16 HACD3 HACL2 HADH HADHA HADHB HAGH HARS1 HAUS2 HAX1 HBS1L HCCS HCFC1 HDAC2 HDGF HDGFL2 HDHD5 HDLBP HEATR1 HEXB HGH1 HGS HIBADH HIBCH HINT1 HINT2 HK1 HLA-B HM13 HMG20A HMGA1 HMGA2 HMGB1 HMGB2 HMGB3 HMGN1 HMGN2 HMGN3 HMGN5 HMOX1 HMOX2 HNRNPA0 HNRNPA1 HNRNPA2B1 HNRNPA3 HNRNPAB HNRNPC HNRNPD HNRNPDL HNRNPF HNRNPH1 HNRNPH2 HNRNPH3 HNRNPK HNRNPL HNRNPM HNRNPR HNRNPU HNRNPUL1 HP1BP3 HPRT1 HSD17B10 HSD17B11 HSD17B12 HSD17B4 HSDL1 HSDL2 HSP90AA1 HSP90AB1 HSP90B1 HSPA1A HSPA1B HSPA4 HSPA4L HSPA5 HSPA6 HSPA8 HSPA9 HSPBP1 HSPD1 HSPE1 HSPE1-MOB4 HSPH1 HTATSF1 HTRA2 HUWE1 HYOU1 IARS1 IARS2 IBTK IDE IDH1 IDH2 IDH3A IDH3B IGF2BP1 IGF2BP2 IGF2BP3 IK ILF3 ILK IMMT IMP3 IMPA1 IMPDH1 IMPDH2 INTS3 IPO4 IPO5 IPO7 IPO9 IQGAP1 IRS4 ISOC1 ISOC2 ITGA2 JUN JUP KARS1 KAT7 KCMF1 KEAP1 KHSRP KIAA1614 KIF22 KIF2A KIF4A KIF5B KLF16 KPNA1 KPNA2 KPNA4 KPNB1 KRI1 KRT1 KRT10 KRT13 KRT14 KRT18 KRT8 KRT84 KRT9 KTN1 LAMP2 LAMTOR1 LAMTOR3 LAP3 LARP1 LARP4 LARP7 LARS1 LBR LDHA LDHAL6B LDHB LEKR1 LETM1 LIG1 LIMA1 LIMK1 LIMK2 LIN28B LIN7C LMAN1 LMNA LMNB1 LMNB2 LMTK3 LOC102724023 LOC102724159 LONP1 LRP1 LRPAP1 LRPPRC LRRC1 LRRC47 LRRC57 LRRC59 LRRFIP1 LRWD1 LSM2 LSM4 LSM7 LSM8 LTBP1 LUC7L2 LUC7L3 LYAR LYPLA1 MACROH2A1 MACROH2A2 MAFF MAGED2 MAGOH MAJIN MAK MAK16 MAP1B MAP2K2 MAP4 MAP7D1 MAPK3 MAPRE1 MARCKS MARCKSL1 MARS2 MATR3 MAZ MBD3 MBOAT7 MCAT MCCC2 MCM2 MCM3 MCM4 MCM5 MCM6 MCM7 MCTS1 MDC1 MDH2 ME2 MECP2 METAP1 METAP2 METTL1 METTL25B MFAP1 MGME1 MGST2 MIA2 MIA3 MICOS13 MIF MIX23 MKI67 MLEC MOB1B MOGS MOS MOV10 MPC2 MPDU1 MPG MPHOSPH10 MPHOSPH6 MPHOSPH8 MPI MPRIP MPST MPV17 MRE11 MRGBP MRI1 MRM3 MRPL1 MRPL10 MRPL11 MRPL12 MRPL13 MRPL15 MRPL16 MRPL17 MRPL18 MRPL21 MRPL22 MRPL24 MRPL27 MRPL3 MRPL33 MRPL39 MRPL4 MRPL40 MRPL41 MRPL43 MRPL46 MRPL47 MRPL50 MRPL53 MRPS12 MRPS2 MRPS21 MRPS22 MRPS23 MRPS24 MRPS25 MRPS26 MRPS27 MRPS28 MRPS30 MRPS31 MRPS34 MRPS35 MRPS7 MRTO4 MSH2 MSH4 MSH6 MSI1 MSN MT-ATP6 MT-ATP8 MT-CO2 MT-ND1 MT-ND5 MTA1 MTA2 MTAP MTCH2 MTDH MTERF4 MTHFD1 MTHFD1L MTPN MTREX MTX2 MYBBP1A MYCBP MYDGF MYG1 MYH10 MYH9 MYL6 MYL6B MYLK3 MYO1C NAA10 NAA15 NAA50 NABP2 NACA NAMPT NANS NAP1L1 NAP1L4 NAPA NAPB NARS1 NASP NAT10 NCAPD2 NCAPH NCBP1 NCBP2 NCBP3 NCSTN NDC1 NDEL1 NDRG1 NDUFA10 NDUFA11 NDUFA13 NDUFA2 NDUFA5 NDUFA6 NDUFA8 NDUFA9 NDUFAF3 NDUFB4 NDUFB9 NDUFS1 NDUFS2 NDUFS3 NDUFS5 NDUFS6 NDUFS7 NDUFS8 NDUFV1 NDUFV2 NECTIN2 NEDD8 NEFM NEK10 NFXL1 NGDN NHP2 NIBAN2 NIF3L1 NIFK NIN NIP7 NIPSNAP1 NIPSNAP2 NKRF NKX2-5 NME1-NME2 NME4 NMT1 NMT2 NNT NOC2L NOC3L NOC4L NOL10 NOL11 NOL6 NOL9 NOLC1 NOMO2 NONO NOP10 NOP16 NOP2 NOP56 NOP58 NOP9 NPEPPS NPM1 NPM3 NSDHL NSF NSFL1C NSUN2 NT5DC1 NT5DC2 NTPCR NUCB2 NUCKS1 NUCLEOLIN NUDC NUDT16L1 NUDT21 NUDT5 NUMA1 NUP107 NUP155 NUP160 NUP210 NUP214 NUP35 NUP37 NUP62 NUP93 NUSAP1 NUTF2 NVL OAT ODR4 OGDH OLA1 OPA1 OR4K3 ORC2 ORC3 ORC5 OSBPL11 OSBPL8 OSTC OTUB1 OXCT1 P3H1 P4HB PA2G4 PABPC1 PABPC4 PABPN1 PAFAH1B1 PAFAH1B2 PAFAH1B3 PAICS PAK1IP1 PANK4 PARK7 PARP1 PARP2 PATL1 PBRM1 PCBP1 PCBP2 PCBP3 PCID2 PCK2 PCLO PCMT1 PCNA PCNP PDAP1 PDCD11 PDCD4 PDCD5 PDCD6 PDCD6IP PDE12 PDF PDHA1 PDHB PDHX PDIA3 PDIA4 PDIA5 PDIA6 PDLIM1 PDP1 PDS5A PDS5B PEBP1 PELP1 PES1 PEX11B PFAS PFDN2 PFKL PFN1 PFN2 PGAM5 PGD PGK1 PGLS PGM1 PGM3 PGRMC1 PGRMC2 PHB1 PHB2 PHF5A PHF6 PHGDH PIGS PIN4 PITPNA PITPNB PITRM1 PKM PKMYT1 PLCB3 PLD3 PLEC PLIN3 PLOD1 PLOD3 PLPBP PLRG1 PLS3 PMF1-BGLAP PMPCA PMPCB PNKP PNN PNP PNPT1 PODXL POGLUT3 POGZ POLD1 POLD3 POLDIP3 POLR1C POLR2B POR POU5F1 PPA1 PPAT PPHLN1 PPIA PPIB PPIF PPIG PPIL1 PPIL3 PPM1G PPP1CA PPP1CB PPP1CC PPP1R7 PPP2R1A PPP2R1B PPP2R2D PPP4R4 PPP6C PQBP1 PRAF2 PRDX1 PRDX2 PRDX3 PRDX4 PRDX5 PRDX6 PREB PREP PRKAR2A PRKCSH PRKDC PRKRA PRMT1 PRMT5 PRP4K PRPF19 PRPF3 PRPF38A PRPF38B PRPF4 PRPF40A PRPF6 PRPF8 PRPS1 PRSS1 PRXL2A PSAP PSAT1 PSIP1 PSMA1 PSMA2 PSMA3 PSMA4 PSMA5 PSMA7 PSMA8 PSMB1 PSMB2 PSMB3 PSMB4 PSMB5 PSMC1 PSMC2 PSMC3 PSMC4 PSMC5 PSMC6 PSMD1 PSMD11 PSMD13 PSMD14 PSMD2 PSMD3 PSMD4 PSMD6 PSMD7 PSMD8 PSME2 PSME3 PSPC1 PSPH PTBP1 PTBP2 PTBP3 PTCD2 PTCD3 PTGES3 PTK6 PTK7 PTMA PTP4A1 PTPMT1 PTPN1 PTPN11 PTPRA PTRH2 PUF60 PUM3 PUS1 PWP1 PYCR1 PYGB PYGL PYM1 QDPR QNG1 QSOX2 RAB10 RAB11A RAB15 RAB1A RAB2A RAB35 RAB5A RAB5C RAB5IF RAB6B RAB7A RAB8A RAB8B RABL3 RABL6 RAC1 RAC2 RACK1 RAD17 RAD21 RAD23B RAD50 RAE1 RALA RALY RALYL RAN RANBP1 RANBP2 RANBP6 RANGAP1 RAP1B RARS1 RAVER1 RBBP4 RBBP6 RBBP7 RBM10 RBM12 RBM12B RBM14 RBM15 RBM17 RBM22 RBM25 RBM26 RBM27 RBM28 RBM3 RBM39 RBM4 RBM5 RBM8A RBMX RBMXL1 RBPJ RCC1 RCC2 RCL1 RCN1 RDH11 RDH13 RDX RECQL REEP6 REXO4 RFC2 RFC3 RFC4 RFC5 RHBDD2 RHOA RIOX2 RMDN1 RMDN3 RNF2 RNF40 RNPEP RNPS1 RO60 RPA1 RPA2 RPA3 RPF2 RPIA RPL10 RPL10A RPL11 RPL12 RPL13 RPL13A RPL14 RPL15 RPL17-C18orf32 RPL18 RPL18A RPL19 RPL21 RPL22 RPL23 RPL23A RPL24 RPL26 RPL27 RPL27A RPL28 RPL29 RPL3 RPL30 RPL31 RPL32 RPL34 RPL35 RPL35A RPL36 RPL36A RPL37A RPL38 RPL39 RPL4 RPL5 RPL6 RPL7 RPL7A RPL7L1 RPL8 RPLP0 RPLP1 RPLP2 RPN1 RPN2 RPP40 RPRD1A RPRD1B RPS10 RPS11 RPS12 RPS13 RPS14 RPS15 RPS15A RPS16 RPS17 RPS18 RPS19 RPS2 RPS20 RPS21 RPS23 RPS24 RPS25 RPS26 RPS27A RPS28 RPS3 RPS3A RPS4X RPS5 RPS6 RPS7 RPS8 RPS9 RPSA RRBP1 RREB1 RRP1 RRP12 RRP1B RRP8 RRP9 RRS1 RSF1 RSL1D1 RTCA RTCB RTN3 RTN4 RTRAF RUVBL1 RUVBL2 S100A10 S100A11 S100P SAAL1 SACM1L SACS SAE1 SAFB SAFB2 SAMD1 SAMM50 SAP18 SAR1A SARNP SART1 SBDS SBF1 SCAF4 SCAF8 SCAMP1 SCARB2 SCFD1 SCML2 SCO1 SCP2 SCRN1 SDHA SDHB SDHC SDR39U1 SEC11A SEC13 SEC22B SEC24C SEC61A1 SEC61B SEC63 SEH1L SEPTIN7 SEPTIN8 SERBP1 SERPINH1 SET SF1 SF3A1 SF3A2 SF3A3 SF3B1 SF3B2 SF3B3 SF3B5 SF3B6 SFPQ SFXN1 SFXN3 SGSM2 SGTA SH3BGRL SH3GL1 SHMT1 SHMT2 SIX4 SKP1 SLC12A2 SLC16A1 SLC1A5 SLC25A1 SLC25A10 SLC25A11 SLC25A13 SLC25A16 SLC25A17 SLC25A24 SLC25A3 SLC25A4 SLC25A5 SLC25A6 SLC29A1 SLC3A2 SLC4A1AP SLC4A7 SLC61A1 SLC7A1 SLIRP SLTM SMARCA4 SMARCA5 SMARCC1 SMARCC2 SMARCE1 SMC1A SMC2 SMC3 SMC4 SMCHD1 SMN2 SMNDC1 SMU1 SNAP29 SND1 SNRNP200 SNRNP40 SNRNP70 SNRPA SNRPA1 SNRPB2 SNRPC SNRPD1 SNRPD2 SNRPD3 SNRPE SNRPF SNRPG SNRPN SNU13 SNW1 SNX1 SNX2 SNX27 SNX5 SNX6 SOD1 SOD2 SON SPAG9 SPC24 SPCS1 SPCS2 SPEN SPTAN1 SPTBN1 SPTBN2 SPTLC1 SRC SRCAP SRI SRM SRP14 SRP54 SRP68 SRP72 SRP9 SRPK1 SRPRB SRRM2 SRRT SRSF1 SRSF10 SRSF11 SRSF2 SRSF3 SRSF4 SRSF6 SRSF7 SRSF9 SSB SSBP1 SSR1 SSR4 SSRP1 ST13 STAG2 STAU1 STIM1 STIP1 STK26 STMN1 STMN2 STOML2 STON2 STRAP STRBP STT3A STUB1 STX12 STX18 STX4 STXBP3 SUB1 SUCLG1 SUGP2 SUMF2 SUMO1 SUMO3 SUN2 SUPT16H SUPT5H SURF4 SURF6 SWAP70 SYAP1 SYMPK SYNCRIP SYNJ2BP-COX16 SZRD1 TAF15 TAF7 TAF9 TAGLN2 TALDO1 TARDBP TASOR TBCA TBL2 TBL3 TCEA1 TCERG1 TCOF1 TCP1 TECR TES TEX10 TFAM TFCP2 TFG TFRC THAP11 THEM4 THEM6 THOC2 THRAP3 THYN1 TIA1 TIAL1 TIMCC TIMM10 TIMM10B TIMM44 TIMM50 TIMM8A TIMM9 TK1 TKFC TKT TLN1 TM9SF4 TMCO1 TMED10 TMED4 TMED9 TMEM109 TMEM126A TMEM205 TMEM214 TMEM33 TMEM43 TMEM9 TMPO TMSB10 TMUB1 TMX1 TMX4 TNPO2 TNPO3 TOMM22 TOMM40 TOMM5 TOMM6 TOMM7 TOMM70 TOP1 TOP2A TOP2B TOR1AIP1 TP53 TPD52 TPD52L2 TPI1 TPM1 TPM3 TPM4 TPP1 TPR TPT1 TPX2 TRA2A TRA2B TRAP1 TRIM25 TRIM28 TRIM33 TRIM4 TRIP13 TRMT10C TRMT112 TRMT6 TSEN34 TSPO TTC4 TUBA1B TUBA4B TUBA8 TUBB TUBB2A TUBB4A TUBB4B TUBB6 TUBB8 TUBG1 TUFM TWF2 TXLNG TXN TXNDC5 TXNL1 TXNRD1 U2AF1 U2AF2 U2SURP UAP1 UBA1 UBA2 UBAP2L UBC UBE2I UBE2K UBE2M UBE2N UBE2V1 UBQLN1 UBQLN4 UBR4 UBTF UCHL1 UCHL5 UCK2 UFD1 UFL1 UFM1 UHRF1 UMPS UNC45A UPF1 UPF3B UQCC2 UQCR11 UQCRB UQCRC1 UQCRC2 UQCRFS1 UQCRH UROD USF2 USO1 USP14 USP39 USP5 USP7 UTP15 UTP18 UTP3 UTRN VAMP3 VAPA VAPB VARS1 VAT1 VBP1 VCL VCP VDAC1 VDAC2 VDAC3 VIM VIRMA VN1R5 VPS29 VPS33A VPS35 VRK1 WARS1 WBP11 WDFY3 WDR1 WDR12 WDR18 WDR3 WDR36 WDR43 WDR5 WDR75 WDR77 WDR82 WTAP XPC XPNPEP3 XPO1 XPO5 XPO7 XPOT XRCC5 XRCC6 XRN2 YARS1 YBX1 YBX3 YTHDF2 YWHAB YWHAE YWHAG YWHAH YWHAQ YWHAZ ZC3H11A ZC3H13 ZC3H14 ZC3H15 ZC3H18 ZC3H4 ZFHX2 ZNF280C ZNF326 ZNF346 ZNF428 ZNF512 ZNF687 ZNF787 ZNF90 ZW10
Column: oncotarget-10-5632-s010.xlsx-mExo-Tat-R1-Unnamed_8

Paper: PMC6771461 (part 5 of 6)
